Gene lists read by software from the paper's tables and supplementary files (Rummagene). Names were converted to human gene symbols, whatever the organism studied; row order is not kept.

Genes (6): SERPINE1, APOD, GJA1, PRICKLE1, GRP, GPX3
Column: ijgm-16-1631.nxml--Gene
Caption: to GAPDH. The primer sequences used for RT-qPCR in this study are listed in **Table 1**  List of PrimersSERPINE1GRPGPX3APODGJA1PRICKLE1

Paper: PMC10164657
